Source: Rummagene, which extracts columns of genes from supplementary tables. Genes are given as human symbols even where the study used another organism, and not in the table's order.

Genes (10): ATP5PF, F10, F11, F12, F2, F3, F5, F7, F8, F9
Column: polymers-13-01492.nxml--Sample
Caption: for cationic dyes [14]. Results of the 4-factor full factorial design are shown in **Table 5**  Experiment F: experimental design and the results @F1F2F3F4F5F6F7F8F9F10F11F12F13F14F15F16

Paper: PMC8125445
